Paper: PMC3308044
Source: Rummagene, which extracts columns of genes from supplementary tables. Genes are given as human symbols even where the study used another organism, and not in the table's order.

Column: gb-2011-12-9-228.nxml--Gene_identified
Caption: may take only 1 week on a single machine, one can sequence more than **2**  Mendelian disease gene identifications by exome or genome sequencingSLC26A3DHODHSH3TC2PTPN11SETBP1GPSM2HSD17B4PIGVWDR35WDR62STIM1TGM6ANGPTL3ACAD9FADDVCPVariousMLL2XIAPTECRDHDDSSERPINF1BAG3NOTCH2POP1FAM20AIMPAD1BANF1AARS2DNMT1
Genes (28): POP1, SLC26A3, STIM1, FADD, SERPINF1, ACAD9, VCP, TECR, AARS2, SH3TC2, DHODH, NOTCH2, SETBP1, HSD17B4, BPNT2, DHDDS, FAM20A, ANGPTL3, GPSM2, PIGV, PTPN11, BAG3, DNMT1, TGM6, WDR35, WDR62, BANF1, XIAP
